Paper: PMC9629618
Source: Rummagene, which extracts columns of genes from supplementary tables. Genes are given as human symbols even where the study used another organism, and not in the table's order.

Column: ppat.1010915.s008.doc-0-Antibody
Caption: Enteric fever = 3, Scrub typhus = 5, other etiology = 8, non-infectious diseases [**S4 Table**]  Antibodies and clones used for ex-vivo analysis.(DOC)  Click here for additional data file
Genes (15): CCR7 CD14 CD19 CD27 CD28 CD33 CD4 CD8A CR2 FAS IL3RA IL7R MME NCAM1 PTPRC
